Paper: PMC6625119
Gene lists read by software from the paper's tables and supplementary files (Rummagene). Names were converted to human gene symbols, whatever the organism studied; row order is not kept.

Column: 13046_2019_1271_MOESM1_ESM.docx-2-Gene
Caption: hemangioma (HH). Blood and fresh tissue samples were collected from 5 HH patients and **1**  Table S1. Clinical characteristic of human subjects. Table S2. Clinical characteristic of patients in survival analysis. Table S3. The sequence of primers. Figure S1. Direct treatment of HCC cells with IL-25 in vitro has no effect. (A) Cell growth determined by Cell Counting Kit-8 assay at 450 nm. (B) IL-25 did not induce MHCC97L and HepG2 cell lines apoptosis, as determined by Annexin V kit. (C) HCC cell growth determined by Brdu kit. Statistical data are shown at the right. Bar, 100 μm. (D) IL-25 had no impact on HCC cell migration, as determined by Transwell assay. Statistical data are shown at the right. Bar, 100 μm. (E) IL-25 did not significantly promote tumorigenesis of Hepa1-6 subcutaneous implanted cells in C57BL/6 mice. Statistical data are shown at the right. ns, no significance. Figure S2. M2 percentage (CD206/CD68) in HCC tumor tissues was negatively correlated with prognosis. (A, B) Immunohistochemistry staining was performed on a tissue microarray consisting of 98 HCC tumor tissues. Overall survival (A) and disease free survival (B) curves of HCC patients in correlation with intra-tumor M2 level (CD206/CD68). The third quartile of the M2 percentage was used as a cut-off value: low group (n = 70), high group (n = 28). The clinical characteristics of these two group are summarized in table S2. Figure S3. IL-25 facilitates chemokines secretion of macrophages. (A) Macrophages (derived THP-1) were treated with IL-25 and vehicle (negative control), respectively, for 48 h. The gene expression of chemokines was quantified by RT-qPCR. (B-C) Macrophages (derived THP-1) were treated with IL-25 in a time- and concentration- dependent manner. Gene expression of CXCL1, CCL2, CXCL10, and CCL17 was quantified by RT-qPCR. *p <0.05, **p <0.01, ***p <0.001, ns, no significance. (DOCX 502 kb)
Genes (13): CCL15, CCL17, CCL19, CCL2, CCL20, CCL22, CCL5, CX3CL1, CXCL1, CXCL10, CXCL12, CXCL8, CXCL9
